Paper: PMC5797631
Gene lists read by software from the paper's tables and supplementary files (Rummagene). Names were converted to human gene symbols, whatever the organism studied; row order is not kept.

Column: Table1.XLSX-Sheet1-Unnamed_1
Caption: were then washed three times with PBS and incubated with primary antibodies (see Table **S1**)  Click here for additional data file
Genes (26): GLUD1, SLC2A1, GLS2, PPAT, ACADM, HADHB, ACLY, SLC1A2, SUCLG2, GAD1, MDH1, PRPS1, CPT1C, SLC7A5, XDH, MDH2, ACACA, SLC1A3, SDHA, ACADS, GLUL, LXN, SLC27A1, FABP7, GFAP, SLC7A7
